Paper: PMC10749789
Gene lists read by software from the paper's tables and supplementary files (Rummagene). Names were converted to human gene symbols, whatever the organism studied; row order is not kept.

Column: supplementary_table_3_bbad464.xlsx-Sheet1-Unnamed_1
Caption: comparing it with His2ST and HisToGene, as shown in Figure 6 and detailed in **Supplementary Table 3**  Click here for additional data file
Genes (8): CCK, HPCAL1, PVALB, FABP7, PCP4, MOBP, KRT17, AQP4

Column: supplementary_table_1_bbad464.xlsx-supplementary_table_1-Supplementary_table_1_Results_of_-log10p_value_ranking_of_THItoGene_predicted_genes_in_the_HER2_dataset
Caption: These genes were ranked in descending order of their −log10 P-values, as detailed in **Supplementary Table 1**  Click here for additional data file
Genes (774): RAB3IL1, TMEM123, NANS, SIGMAR1, PEX14, CTDSPL, UBXN1, MLST8, PXDN, NDUFA12, KRT86, SRRT, CX3CL1, BRF1, FAM193B, CROCC, BOLA3, ZNF362, TBCA, CD320, FAM117A, EXOC5, RAP1B, CXCL10, STAT5A, ADCY3, CBLC, JMJD6, ZFR, LUC7L, EPHB3, ITGB4, WDR73, ANTKMT, GET3, EFHD2, PEX11G, TEX10, CADM4, ARHGAP4, TIMM29, PHF13, MAP4K2, LTBP3, LRWD1, MED25, CHD1, PLIN2, CALML5, ASNS, ALG3, ABCA7, PIH1D1, ATG12, SOS2, R3HDM2, CCT4, PHKB, TMEM184A, TCEA2, FARP1, COL4A1, MYH10, ATAD1, OGFRL1, UBR2, EMC3, NAA10, HES1, NDUFB2, PNPLA6, CRELD2, PLXND1, PLSCR1, PWP1, PNP, MAGEF1, IGFBP2, FN1, NUP214, TEX2, PGLS, POLR2E, C1orf216, SH3BP5L, PYURF, CCL21, SLC8B1, RASA2, CAMTA2, HDAC6, GMPPA, NICOL1, SPSB1, FAIM2, CSF1R, C2CD2L, NDUFA1, HLA-DRB1, NCKAP5L, IDH3G, VIM, YTHDC1, SPARC, EFEMP2, SLC9A8, S100A9, ATL2, EIF1AD, MAP3K6, CCNE2, NXN, DESI1, FOXP4, RBM42, MID1IP1, COL6A2, PCIF1, PPP1R1A, ALDH16A1, UXS1, C1R, SNX33, PTPRC, PTOV1, BCL2L12, TXNDC17, DPP9, TCEA3, PRPF6, DPYSL3, GBP2, LAMTOR2, MX2, ADI1, ARHGEF3, TRAF5, HMGB2, GMFG, REX1BD, TRIM25, NINJ1, APBA2, NSMCE1, ANO10, RELCH, TSPAN33, PLK1, TMX1, AQP1, CFAP36, MAP3K14, SYDE1, PODXL, UBAP2L, PLPPR2, CCNB1IP1, FZD2, SEC14L2, GBP4, LIMK1, SFSWAP, CDK5RAP1, MAPKAPK5, SVIL, AURKAIP1, ZNF83, CHFR, PPIB, PIM2, BIRC2, MTG2, ETFB, MZT2A, ZNRF1, MYO1G, S100A14, SLC49A3, CLASRP, GPS1, UBA6, NDUFC1, PODNL1, LTB4R, BTG1, NRP1, SGTA, SIRAL2, ENPP1, SF3B4, DAPK3, DNAJC7, BRD9, C15orf61, HLA-DMA, C2, PDGFRA, BAD, APOBEC3G, CES2, ATG16L2, RMND1, PTRH1, VARS1, ARID5B, TCF25, MKNK1, ELN, GNAI2, ZMYND19, ECM1, UFD1, CD14, COQ4, MUC1, HLA-DPB1, BCAM, C20orf204, ZNF771, PAFAH1B3, FSTL1, XIAP, PSCA, TMBIM6, LLGL1, DENND10, IFI27, HPS6, CORO1A, EXOSC1, GATA3, NDRG1, VPS13D, RABGAP1L, THBS1, ZNF791, GSTM3, PRPSAP1, WIPF1, VSIR, ANKRD12, CAPG, LIMCH1, ARID3A, MORC2, DCXR, DOCK6, CORO2A, MED13L, TOM1L2, RBL1, RALGAPA2, TACC3, TBC1D23, TAX1BP3, SRSF1, NHERF2, UQCRC1, HSPB1, ZNF592, C1QB, CCDC57, CHCHD6, AKR1A1, SMG9, PLTP, SLC2A1, AGR2, LINGO1, PLXNA1, HLA-DRA, BIN3, GYPC, MTMR12, PRKAB1, ATP5PD, SLC2A8, HSD17B1, XAB2, ELOF1, SP6, LARP1B, TMEM160, STMN1, ZMYND8, QSOX1, POSTN, TFF3, APBB2, SLC4A5, TAX1BP1, PILRA, LCK, NFIC, BABAM1, CPVL, HAGHL, ORC2, LMF1, THOC6, MGP, TXN2, FAH, CCS, DPH3, LRRC8A, ERI3, DCAF6, TRAP1, SEMA4B, NCKAP1L, CORO7, GPR108, SLPI, KAT6B, SLFN13, TIMP1, HLA-B, ARNT, TJP3, TGFBR2, CCL19, MMP9, POLR2J, PLLP, ZSWIM8, FASN, ARHGEF40, PDCD5, DPP7, HCST, IFI27L1, METTL16, AP5Z1, NOP53, RAB3GAP1, GATC, RHOB, SCX, RNF170, EZH2, STK4, GPSM1, BOK, ITSN1, CLU, UBA52, SASH1, LYL1, KRT17, BGN, RASGRP2, TESK1, OSBPL8, KLF9, FUS, DNAJC1, DDT, PTGDS, ITGA5, ITGB6, DEAF1, ABCF3, HOOK3, SRR, PCCB, CD74, EBAG9, PPM1G, PLEKHO2, HLA-DMB, RGS1, ARF5, TBC1D10A, MRPL51, TANC2, MPND, GAR1, NUP93, SLC25A24, ZFAND3, MICALL2, FBF1, AP5B1, MRPL23, IKZF3, PLAC9, MUCL1, EIF3F, PRXL2B, SLC67A1, SRPX2, RAMP2, SOX4, TYROBP, UXT, SLC35A2, MCTS1, MIF, POR, SRSF5, SLC33A2, GAS6, SLC16A3, CRACR2B, TMEM86A, AKAP9, TM7SF2, TRIM22, TNFRSF14, DYNC2I2, AGAP2, SCNN1D, CD79A, PRKCSH, EVA1B, ARHGAP45, ERMP1, DDRGK1, IGFBP4, CCDC106, ZNF337, GNAS, CD52, DENND1A, MAVS, SRGN, MIB2, KRAS, TRIM47, NDUFB3, ZNF524, IFI44L, ZFP36, VAV1, TTC31, RNF135, PHF11, WDFY3, ZNF668, COMP, CERCAM, A2M, CD3D, BST2, FKBP8, HELZ2, ASMTL, PSTPIP1, FCER1G, XPO6, HLA-DPA1, ASCL2, CHD6, OPTN, RECQL4, TIGD5, ZNF644, CCDC80, SNAPC3, TPM2, GPX3, MYO9B, NTMT1, ECHDC2, PITX1, SOD3, C3, CCDC167, KRT8, ZNF787, CLDN4, NR4A1, RND3, CAVIN1, ZMAT5, MRPL2, TNC, AKT1S1, MIIP, CPNE1, UBL7, WDR46, CD4, TNFRSF21, AEBP1, PTP4A3, MYL6B, NFATC4, CORO1B, DDB2, GNL2, HSPA4, BRPF1, ISG15, ARHGAP10, PIGQ, MPST, INTS8, PPP1R1B, RAB11FIP1, CD68, SIGLEC1, INPP5J, ZDHHC12, BSG, CRABP2, CDH11, STK17A, CSKMT, MUS81, ATF6B, KRT10, OASL, PLP2, DDIT3, KPNB1, FSTL3, MGMT, ARID1B, SDHB, EXOSC10, CYP27A1, YIPF4, UCK1, SLC16A2, TP53I3, TSR2, AGO2, CARS2, CCL2, FLNA, MFAP4, CEP250, MAGI1, MATCAP1, DNAJB2, CRACDL, DERL3, RECQL5, LCP1, GSK3A, UBE2W, EEIG1, KMT2B, DVL1, FHIP2A, GALK1, PDGFRB, CSF1, BAIAP3, SUGP1, ISLR, STAMBP, PSMD4, CIRSR, FBLN2, THOC5, HDAC5, CHST11, ATP6AP1, SAMM50, WDR13, PROSER1, NDUFS1, CPSF1, PHF21A, MRPL54, CFDP1, RUVBL1, MS4A6A, MEN1, ARHGAP5, CCDC88B, TNFRSF4, PAF1, NIT2, MYL9, CTU2, ZNRD2, DHX16, MAGOHB, COL3A1, EIF3G, ARF6, PMP22, NEBL, MAPK9, SURF1, HYI, ANGPTL4, PNMT, TNNT1, RAB3A, FARSB, KCNAB2, ZNF91, COL14A1, TMEM101, NDUFB9, RARS2, VEGFB, HCFC1R1, SLC43A1, FGFR1, SMYD2, INPP5D, KATNA1, CERS5, ARID5A, IER5L, TXNRD2, SEC23A, TTI1, SNRPD3, ZNF33B, MYL12B, EXOSC2, ZFPL1, C1S, HNRNPUL2, FAP, KIF13B, ILKAP, TMEM259, CTSK, SCAF1, MVP, DDAH1, DMAP1, SEMA3B, ARID4A, SAT1, KCTD10, VWF, HLA-DOA, JCHAIN, CXXC5, ARHGEF10L, INPP4B, LGALS1, AVEN, PAQR4, KIAA1217, TRIM14, NCOR2, DPM2, CTIF, GPRC5A, FAM174C, LAMB2, MRPL21, BRK1, AFDN, PER1, KMT2E, JAK3, CUTC, ACAA1, GBP1, NOPCHAP1, P4HA2, SNTA1, BRF2, RNASET2, FKBP10, PARN, TARBP1, NR1H2, APOC1, LUC7L3, COMMD1, C6orf136, JAK1, ABHD4, ASL, COL8A2, TDRD3, ANKRD28, JAG2, NDUFV3, CNN2, PKNOX1, LTF, PLVAP, SCD, LANCL1, SYK, CUX1, ASH2L, SPIN1, PUS3, LARP7, IDUA, STT3A, MAP1S, SNF8, NELFE, ARFGEF2, AAMDC, CLDN3, BICDL1, IFT25, TESMIN, NMRAL1, NEK7, GBP5, MRPS22, IL10RA, FUOM, CGGBP1, PNISR, PPHLN1, GLCCI1, LMNA, CCM2, TMEM14B, ACER3, DEPP1, ABHD14A, FNBP4, GRK3, ABCA3, PLK2, STRN3, RASSF3, VCAM1, FAAH, FDPS, WDR74, INAFM1, RALBP1, GLG1, SNX8, SPAG9, TRAPPC4, AHCY, LST1, ADAM15, ZNF217, GEMIN4, KDM4B, MICAL1, RSL1D1, RRAS, GANAB, SMCHD1, ERAL1, LUM, PPIH, REEP6, RSRP1, EIF3B, LNPK, COPS7A, DLG1, TLE5, TBXAS1, PTPRJ, PPP1R37, FAM3A, COX5A, RIOK1, VPS45, ATP6V0D1, PWWP2B, MST1R, EXD3, AGPAT2, ATP5PO, FADS2, ANKLE2, ZG16B, GBP3
